Paper: PMC10810548
Gene lists read by software from the paper's tables and supplementary files (Rummagene). Names were converted to human gene symbols, whatever the organism studied; row order is not kept.

Column: pone.0289518.s001.xlsx-enrichment_analysis_results_7_2-target_gene; pone.0289518.s002.xlsx-SOM_w_identifiers-target_gene
Genes (1620): KCNQ2, GABRG2, AURKA, S100A13, PGAM1, KCNJ11, SLC47A1, IL2, LARS1, TNFSF13B, SDHA, SEPSECS, TAS2R45, KAT2B, HSP90AA1, FASN, RNASE3, CDK7, MGST1, ASS1, TRPM8, GABRP, PFAS, GJD2, TAAR5, PIN1, GPX2, GJB2, PRKAB2, CTSD, DNASE1, KCNA1, AARS2, P2RY13, NISCH, TARS2, PDPK1, ASNS, ALPG, KEAP1, GUCY1B1, NDUFA13, KRTAP5-2, ABCC1, TUBB2B, NALCN, HINT1, CDK8, SCN7A, OPRL1, NDUFS2, TUBA3D, CCKBR, SHBG, NT5E, EPHB1, CHRNA10, EPHA3, CDC25A, PSMB1, GJC1, TAS1R2, LYN, SERPINA6, ACE2, GSTA2, RXRG, GSTO2, PHOSPHO1, CMPK1, RRM2, CCR2, SPTLC3, FAAH, CACNA1H, TRPM4, IGSF10, DDX3X, ATF6, PROC, TH, LTB4R, MMP1, PPAT, P2RX3, PRKCZ, NR3C1, NAGS, ASIC2, RPS6KA6, CTNNB1, ADRA1D, AMY1A, RARRES1, PDXDC1, HSPA1A, EIF4A1, NOS3, FKBP1B, FFAR1, DPEP1, CYP4F2, NTSR1, RDH5, S100A4, DPP8, PROS1, CYP46A1, CYP51A1, SCN2B, REN, GJA4, KCNMB3, HRH1, PTGER1, TTR, KCNA2, NDUFB3, GANC, DRD1, CYP24A1, AGTR2, VKORC1L1, ALDH1A2, LOXL3, CHRNA6, LCT, ACAT1, MT-ND2, EPHA2, DDR1, RARB, CXCR4, PIP5K1C, GABRA2, CTDSP1, SLC15A1, GRIA1, TAS2R9, SIK1, KCNA10, KCNJ12, TAS2R4, CRAT, IGF1R, PTGFR, TOP2A, AGTR1, SLC19A1, ACSS1, CLCA1, CXCL8, PRKCG, DLG4, DDC, HTR3A, KCNK6, MAP3K19, CYP2D6, BCHE, GLRA2, POLI, P2RY2, CATSPER2, NDUFAF3, GSTA3, ADCY1, TAS2R10, NADSYN1, TARS1, ENPP1, PTGIS, KCNH2, PRNP, GABRB2, ITPR3, FLT4, BCL2, ELAVL3, HRH4, CROT, SLC1A6, TRPV2, EPHB2, KCND2, KCNH3, CATSPER4, NDUFS4, TAS2R46, CYP2J2, CDK1, GPX4, MMP3, TUBA4A, GJB5, NTRK3, CAMLG, NR3C2, SLC32A1, GALR3, RETSAT, BGLAP, NCOA3, P2RX4, SLC6A19, INMT, ATF2, HDAC6, PRKACA, PSMA3, NDUFA7, POLH, MGMT, TEK, CASP3, HTR1D, ACVR2B, NCOA2, C1S, RDH14, GRM6, SUCLG1, SLC23A1, GPR17, PTK6, PSMA2, ATF4, PDE1A, TAS2R16, NR1H4, PLAU, EPHB4, GRIK4, CASR, ERBB3, AKR1C2, RLBP1, PSAT1, PON1, TAS2R13, FABP6, SHMT1, CNR1, ADRB2, GABRB1, PCYT1A, ROCK2, NDUFS1, DAO, ATP2A2, KCNK10, CTSG, TUBB6, SGPL1, STK10, ACSS2, EPHB6, ACO2, HTR2A, PKD2, MAN1B1, DDR2, PRCP, CNGA3, SLC13A3, SIRT1, TRHR, CYP17A1, KCTD16, AOC3, SLCO4C1, RARG, CHRNB3, PRMT1, OPLAH, RELA, PTPN4, GRM7, ADAM9, ATP4B, GABRE, NDUFC2, KCNK13, RIDA, HCK, GJB7, CNGA2, FBP1, NDUFAF1, NDUFB2, GSDMD, PPARG, RPS2, CTRB1, ITK, ACVRL1, MDM2, SLC25A10, ADA, CRHR2, SCN11A, RET, TPSAB1, OXTR, MAP4K1, TBXAS1, KCNH1, GRIA4, CHRM2, HCN1, MT-CO3, PDGFRA, BLK, PDE4D, GABRR2, KCNA6, AKT2, MGST3, GLS2, BAAT, P2RY11, F7, SLC2A1, PDE6C, COX7B, DGKA, FOLH1, CTSL, NDUFS7, HTR1A, EDNRB, KDM1A, ITGA2B, CCR5, ADORA2A, MTNR1A, GSTZ1, LTF, FRK, AKR1B1, GABBR1, KCNH5, MAP4K5, CA4, MGLL, SLC22A11, PDXK, P4HA2, CYP26B1, KCNV1, MMP9, PDE6D, SULT1E1, PSMB11, KCNG3, CYP1B1, NDUFV2, TLR8, CDK19, FOLR3, GJB3, P2RX5, GLDC, LRAT, GABBR2, SDS, GJA8, TPK1, PLA2G2A, FPGS, SERPINB3, PDGFRB, HRH3, TUBA1A, CYSLTR1, CAMK2G, RAD52, MAP3K20, KLK1, TXN, MMP2, HGS, CYP2A6, CYP19A1, MAP1A, SCN4B, HTR3C, NDUFA12, PPP2CA, PLK4, POLA1, TNK2, CCR1, KCNS1, SIRT5, RRM2B, PRKAG1, OXGR1, ANG, PTP4A1, MMP14, SLC19A2, PLEKHA1, RDH13, PANX1, APP, MAPT, PDE8A, PDE7A, KCNJ5, GRIN1, PTAFR, VKORC1, FABP4, PRSS1, TAOK2, KCNG2, RHO, CA10, MTNR1B, ADK, TRPV1, CHRNB4, CALM2, GSTO1, TFF2, CDK17, SLC6A5, CALM3, F2, HTR1E, HTR1B, GABRB3, ADRA1A, RYR1, DCN, AADACL2, KCNG1, PDE3A, SLC6A1, MT-ND1, TUBA1B, MAOA, FOLR1, GPT, H1-0, LRRK2, DHODH, SRC, TACR3, ESR1, CPS1, CAT, ATP1A1, SRD5A2, ATF3, GPX6, KCNJ15, ADRA2B, SLC22A12, GLUL, PRKAG3, ATP6V1B2, GATB, GJA3, GABRA6, SULT1A1, GRIK5, SLC22A6, PSMB6, AARS1, HTR3D, ACAA2, AKT3, ALB, GABRA1, PDE7B, KYNU, HDAC11, GRIA3, PDE5A, HRH2, MGST2, SLC12A3, CTPS1, CA5B, GABRA3, FGFR3, SMC1A, CHRFAM7A, GJA9, CLCNKB, TAS2R60, GSK3B, SCN8A, CLCN2, COXFA4, TAS2R39, GGCX, PPARA, PTPRE, KCNT2, EPHA5, S100A12, HSD17B6, NPY1R, YARS1, SUCLG2, NDUFA8, KCNC3, NPY2R, EBPL, SLC1A2, CDC25B, CHRM5, HBB, GJB4, EPHB3, P4HA1, PTP4A2, PLAT, NTRK1, ST14, ATF1, ABCG2, APH1B, TAT, PTK2B, TRPC4, TUBB3, NTSR2, LTA4H, HTR2B, TAS2R43, LIPF, TXK, EHMT2, CFTR, GRM3, AVPR1A, AURKB, PDE2A, TRIM33, HIPK4, IKBKB, ALOX15, PANX2, ADRB3, G6PD, GOT2, DAGLB, TAS2R7, HDAC7, SCNN1B, CES2, PRKAA2, ATP6V1A, GRIK1, SMO, KCNC4, PAX8, HTR3E, ALAD, POMC, KCNK5, HTR7, STAT3, BACE1, KCNJ4, ADRA1B, EPRS1, TLR9, POLB, CTH, VDR, F10, KLF5, ACE, CLCN3, NR1I3, KCNJ6, ANO1, CREB1, TTK, CA1, RPS6KA3, BCAT1, COX4I1, FOS, NAPRT, ASL, RXRA, SLC5A2, OR51E2, SCNN1D, HCRT, PTPN11, ATP1A3, SLC7A3, IL4I1, ASPH, LSM6, IL6, SLC29A4, GANAB, KRT12, GPBAR1, TAS2R40, GSTM1, ERBB4, TIMP3, CISD1, PPIB, HGFAC, KCNMB1, PRUNE1, PSMD2, HSPB1, CYP11B2, GSTM5, PKMYT1, PLD2, STK24, AADAT, NCOR1, PIPOX, TUBB1, CHRNA1, ATP1B1, NDUFV3, CHRNE, NEU2, ACTA1, ESR2, CDK9, S100A2, PPP1CA, TUBB4B, RRM1, HTR1F, SLC25A18, METAP2, SLC9A3, NEU3, CYP8B1, PSMB10, KCNK3, IMPDH2, PIK3CA, EPHA6, GAMT, EPX, SLC22A3, SLC46A1, THRA, NR1I2, PDE10A, GRIN2B, GLYATL2, PSMB3, PYGB, MLNR, AR, HTR5A, F3, PCYT1B, PNPO, KCNS3, JDP2, MDH2, EARS2, GJA1, KCNJ13, HMGCR, TLR7, PPP2CB, TRPM7, PTGER4, PPIA, MAPK12, SLCO1C1, ACADSB, BRD4, GJA10, NTRK2, TUBA1C, ADORA1, MYT1, TUBA3E, CA6, NNMT, EPHA10, ATOX1, PSMB8, ALPL, MCOLN3, ELOVL4, MMP13, GFER, ADH1C, GRIN2C, SST, ITGB3, ATP1B2, TAS2R19, DPP4, SDHC, MAK, KCNT1, KCNB2, P3H3, CCKAR, TNIK, GRIN3B, KIT, COX7C, TPCN1, GJB6, NDUFS6, TUBB, SLC23A2, GAST, PPOX, ATM, AKR1B10, GRIN2D, PPP3R2, PRKAB1, CBR1, DMD, CETP, RORB, CPT1A, ATP1A4, TOP1, SEC14L4, XDH, CDKL5, HTR4, MINK1, KDM7A, SCN1B, PLA2G7, MRGPRX1, HDC, ODC1, FABP5, GRIN2A, TPH2, LCMT1, MMUT, GUCY1A1, SPTLC2, KCNN4, GSTM3, ABHD6, SLC1A3, CRHR1, PSMA8, CXCR1, ALDH5A1, GSTM2, HDAC9, CACNA2D2, COX6B1, SLCO1A2, AGXT2, TRPM2, CACNA1C, GRM1, HPN, SRR, EPHA1, RDH11, PTGS2, CDK2, PTGDR, LPAR5, ANXA1, NDUFV1, GABRA5, CA8, RBP4, CHUK, FFAR2, SLCO1B1, GLRX2, GPX7, RAB9A, PCCB, LIPC, PSMA5, FADS1, SH2B3, LDHA, SLC6A3, HNF4A, MAP2K1, ALAS2, CSF1R, ALAS1, ALDH1A1, MPO, GPR139, AKR1D1, AZIN2, KCNH7, TRPV5, LARS2, NDUFB7, APRT, HSD11B1, CHRNA4, GPR18, TAS2R20, GRM4, GCK, CACNG2, RIPK2, PTP4A3, PPIF, FARSB, DBH, GABRD, ROCK1, HCAR2, CANT1, CA3, HCN4, MT-ND5, NDUFB8, IL1B, TRPC6, HTR2C, TRPC7, GABRA4, BCL2L1, GPX5, CSK, PYGM, ABCC8, KDR, NOX1, AVPR1B, LOX, GSTA5, ITPR1, HCAR1, AOX1, KCNMA1, HPGDS, GHRHR, PIM1, CA14, PSMA4, BHMT, MAPK3, SLC8A1, S100B, KCNV2, DGAT2, ASMT, ITGAL, CHRND, CACNA1I, GCLM, LOXL4, RXRB, TRPV3, KCNH4, GAD1, RGS17, UGT1A9, BBOX1, GRIA2, GJA5, GLUD1, CHAT, CACNA1A, CACNA2D3, ACHE, PI4K2A, GATM, GBA2, TXNDC12, STAT5B, KCNH8, PSMA1, PPARD, PTPMT1, MAPK9, TAS2R8, CES1, KCNK12, FPR1, SLC6A9, TRPM5, SLC5A6, FUT7, PKD2L1, HDAC8, PTPN7, PRKCE, KCND3, NDUFAB1, CACNA1G, NEIL1, KCNA7, CACNG8, PDE6A, TACR2, AKR1C1, LIPE, GUCY1A2, LOXL2, TOP2B, RFK, MOCOS, SIK3, P2RX1, OXCT2, FYN, GLO1, ACACA, HDAC5, CHRM1, EBP, SLC12A2, DNMT1, KCNJ14, GLS, HCN3, SLCO2B1, SRPK2, SLC19A3, CHRNB1, NFKBIA, PECR, FFAR4, FADS2, TOP1MT, XIAP, KCNG4, MMP25, MAOB, MAPK11, POLA2, GLRX, HMGB1, RDH8, PDXP, ADH1B, ABHD12, OGDH, SDHD, GABRG3, NDUFB4, STK4, TRPC3, ANPEP, CDO1, SUCNR1, PHYKPL, CDIPT, GAA, OPRD1, P2RY6, GSR, TAS2R30, PIK3CB, SULT2B1, RNASE1, MMP12, SUCLA2, ITPR2, CTSE, PLA2G4A, TPCN2, IL3, SLC36A1, BTK, PTPN1, GRIK2, HCAR3, NDUFA2, LCK, COX5B, CACNG4, MAPK13, TSPO, PDGFD, SIK2, TAS2R42, AKR1C3, KCNK1, NDUFB11, HDAC10, NDUFA5, NDUFAF2, CYP3A4, SLC7A9, ABL1, SCN10A, ADRA2A, PLA2G1B, CAMK1D, PSMA6, PDE3B, PRKCI, COX6C, NT5C2, CDK5, AKT1, DHRS4, DRD3, NPR1, JUN, P2RY1, NDUFB10, LARP7, HTR3B, NDUFB1, CACNB4, P2RY12, COX5A, CACNG3, ADRA2C, SLC6A15, ADCY5, CHRM4, MAP2K2, TUBB2A, GSTM4, PSMD1, CHRNA3, KCNN3, CACNA2D1, ACP1, CHRNA7, ENPEP, NLRP3, PRKAA1, CACNB2, MT-ND6, DRD4, P3H1, TAAR1, PDE4B, CNGB3, HDAC3, CHRM3, FGF1, TYMS, RARA, CELA1, LPL, SLC3A1, PTGES, SELP, TRPC5, PGD, NDUFS3, GRIN3A, THNSL1, CPT1B, ADAM28, FECH, CLCNKA, EGLN1, CYP2C18, FSHR, ARAF, AADAC, HPRT1, GNRHR, DHPS, GPER1, MT-ND4L, PTGDR2, PGF, MIF, ERBB2, SCNN1A, CACNG5, FABP1, IMPDH1, HLA-A, PLD1, MAP4, GLRA1, TUBB8, CACNG6, DHRS3, ESD, SLK, ADAM17, STK35, TNNI3K, LDLR, HDAC2, TAS2R14, DNPEP, NSD2, GRID2, LCMT2, CDK6, GRID1, CACNB1, ADORA2B, GAD2, PLOD3, GAK, FTCD, ITGB2, ABCB1, SLC5A8, RORC, EPHX1, GABRR3, TBXA2R, PTGS1, PIK3CD, CACNG7, SLC6A4, BRAF, SCN3A, MCCC2, NCOR2, ITPA, GJD4, SDSL, GJB1, TNF, PPID, ADORA3, PMVK, APEX1, GSTA4, SLC6A2, MT-CO1, ELANE, TRPV4, FABP3, PSEN1, CYP26A1, KCNB1, PSMB5, GSTP1, SLCO2A1, YARS2, NDUFS8, CALM1, SLC18A1, CA9, MAP4K4, PDE8B, CLCN1, UGT1A1, CACNA1S, CCL8, ZACN, PRDX5, POLE3, GRM2, CBS, NOS2, CNGA1, GPR84, GSS, FGFR1, ASIC1, DHFR, ASAH1, PI4K2B, FURIN, SLC9A5, B2M, SEC14L2, VEGFA, GJC3, SLC10A1, MT-CO2, TAS2R1, TAS2R50, S100A1, CPQ, ADCY2, SLC9A1, TRPA1, FLT1, KCND1, PLA2G2E, CYP2B6, LTC4S, GABRG1, HCN2, ARG2, ESRRG, SCLY, SLC12A1, S100P, ABCB11, TUBA3C, GMPS, IL5, EPHX2, LPA, TAS2R5, KCNMB4, SLC12A5, LYZ, TERT, GPT2, KCNC1, KCNN1, CA13, SRMS, PGR, BLVRB, AVPR2, ACVR1, PNLIP, OPRK1, RBP3, KYAT3, ALOX12, KCNA3, ARG1, MCCC1, COMT, MMP8, GPX3, TUBB4A, CACNA1E, CA5A, COX7A1, SLC36A2, KCNQ5, SLC15A2, DHCR7, MAP2K5, COX8A, BCAT2, SLC13A2, GLRB, SHH, SLC1A4, FDPS, CARS2, PSMB2, CYP11A1, KCNA5, BCR, DRD2, GRM8, PNP, PDE4C, TAS2R41, PRKDC, SCN9A, HSD17B1, ACACB, CATSPER3, GJC2, NDUFA3, SYK, MME, TIE1, PDE11A, RBP1, TMPRSS2, CACNG1, TNNC1, TACR1, ABHD16A, GCSH, C8G, PDE6H, AQP1, HIF1A, GJE1, KCNK4, PDE6G, PSMA7, AQP9, TMEM97, CASP8, GPR119, GJD3, SLC18A2, ABCA1, SCNN1G, SCN1A, GSTA1, GGT1, DCK, SCN2A, KYAT1, NDUFA1, CSAD, CA2, ACVR2A, DNMT3A, NDUFA9, GSTT1, CALR, ORM2, DPP9, AMY2B, CTSB, NDUFS5, CS, LIPG, GABRQ, GPR55, KDM2A, CYP1A2, HSPA5, PSMB9, HTR6, GRM5, CA7, CYP2E1, CYSLTR2, GALNT2, GLYAT, HDAC4, BMPR1B, ALDH2, SPTLC1, CYP2C8, TPO, RPL3, PTGER2, KCNA4, STAT1, TEC, EP300, PDE1C, KCNJ10, METAP1, ORM1, GOT1, NDUFC1, PDE4A, PPP3CA, UCK2, GCLC, RAF1, GPRC6A, NFATC1, SORD, CACNA1D, ATF5, SEC14L3, SQLE, KCNK9, OAT, AURKC, KCNF1, EPHA8, CA12, NDUFB5, SMC2, FGR, MTAP, SMAD2, SETD7, ABAT, CACNB3, TPH1, SLC7A8, POLD1, INS, OPRM1, ABL2, UGCG, GCAT, MVK, KCNK2, CSF1, PASK, CACNA2D4, SLC13A1, POLE2, PLG, AMD1, CPB1, EDNRA, NQO2, AKR1A1, PTPRS, SOD1, ALDH1A3, NQO1, KCNC2, PRKCA, GSTK1, GNAS, P4HB, SCN5A, CNR2, ATP4A, TAS2R3, ADH1A, NDUFA6, SLC1A1, KCNK15, BST1, SLC37A4, NFKB1, NR2C2, PDE1B, GPX8, SULT2A1, ALDH18A1, CA11, TRDMT1, KCNN2, CSNK2A1, PRKAG2, C1R, PRKCQ, PGA5, ESRRB, BMX, MUC2, GP9, PLOD1, WARS1, ADRB1, PYGL, KCTD12, ESRRA, MT-ND4, PDE6B, PC, ATP2A1, ALOX5, SOD2, SOAT1, JAK2, ALOX5AP, SLCO1B3, PROZ, SMPD1, HDAC1, LGSN, NDUFA11, HAGH, MAP4K3, ACSL1, C5, FFAR3, GNMT, SLC7A11, SLC29A1, CYP2C19, LY96, DAGLA, CHRNA2, COX6A2, TMLHE, CALY, NDUFA10, NPC1L1, GLUD2, GLRA3, MAPK14, IDO1, KCNJ8, SDHB, SCN3B, NR2F2, PAH, PTGR2, QPRT, MT-ND3, CCL2, AGER, CAMKK1, KCNMB2, KCNK18, ABCC5, DRD5, AASS, NCOA1, SLC25A22, PANX3, RXFP1, FLT3, IKBKG, SLC22A8, PLPBP, SLC12A4, SLC1A7, SLC22A2, ADCY8, F9, CYP1A1, MAP2, NFS1, PRKCB, REG1A, NR0B1, SLC22A1, CARS1, PTGER3, TRPM3, CYP2A13, PLK1, RYR3, COXFA4L2, SLC7A4, MAP4K2, AGXT, HSD11B2, KCNJ1, RTCB, MCL1, KCNH6, PPM1B, POLE, KCTD8, SI, OXCT1, CYP2C9, CTNS, PRTN3, TST, SCN4A, PSEN2, POLE4, CYP3A7, ASIC3, GPR35, GPRC5A, EGFR, GRIK3, ABCC9, TP53, GLYATL1, PKIA, HLCS, NDUFB9, CYP27B1, NFKB2, TAS2R38, CYP11B1, P2RX2, CDK4, SIGMAR1, PHF8, ERCC2, NOS1, GABRR1, MTOR, TYR, SHMT2, MGAM, EPHA4, CACNA1B, ATP1A2, CATSPER1, ATP1B3, NDUFB6, PSMB4, ECE1, AHR, HSD17B2, PDE9A, FKBP4, AOC1, BRSK1, CHRNA5, MITF, SLC7A1, SV2A, PRKCD, KCNQ1, TAS2R31, ACY1, SMAD3, TLR4, CHRNA9, RYR2, NAAA, CTSC, KCNQ4, CYP3A5, CRBN, FXYD2, CHRNB2, TRIM24, YES1, CACNA1F, WARS2, FER, RDH12, CILK1, ATF7, CHRNG, THRB, NDUFAF4, PARP1, SLC47A2, HSD17B3, EPHA7, P3H2, AMY2A, SRD5A1, PSMB7, GPX1, FOLR2, GADL1, KCNQ3, MAP3K2, KCNS2, PCCA, HS3ST3A1
